Paper: PMC11357932
Gene lists read by software from the paper's tables and supplementary files (Rummagene). Names were converted to human gene symbols, whatever the organism studied; row order is not kept.

Column: fmicb-15-1456108.nxml-Table_1-Gene__symbol
Genes (6): ATF3, BBC3, FGF21, INHBE, TMEM140, TNFRSF9

Column: fmicb-15-1456108.nxml-Table_2-Gene_symbol
Genes (8): APLF, CREB5, GEM, HDAC9, IFIH1, RARB, SOCS2, TRIM31
